Paper: PMC3597520
Source: Rummagene, which extracts columns of genes from supplementary tables. Genes are given as human symbols even where the study used another organism, and not in the table's order.

Column: pgen.1003360.s005.pdf-0-Gene
Caption: is essential for cell growth (the mutations in these cell lines are described in **Table S1**)  The mutations in genes encoding origin licensing components in the MGS patients. The table describes the mutations in the MGS patients and some of their clinical features.(PDF)  Click here for additional data file
Genes (5): CDC6 CDT1 ORC1 ORC4 ORC6
